Paper: PMC10612515
Gene lists read by software from the paper's tables and supplementary files (Rummagene). Names were converted to human gene symbols, whatever the organism studied; row order is not kept.

Column: ccid-16-2995.nxml--Symbol
Caption: The corresponding targets for each active compound were also downloaded from the TCMSP database (**Table 1**)  Active compounds and targets selected for SEZWNOS2PTGS1ARPTGS2DPP4HSP90AB1CDK2PRSS1NCOA2NCOA1CAMKMTCHEK1ADRB2RELABCL2CDKN1ABAXCASP3TP53CASP8FASNFASLGCYP19A1RXRADPEP1ESR1PPARGESR2MAPK14GSK3BCCNA2IKBKBEGFRAKT1VEGFACCND1BCL2L1CASP9MMP2MMP9MAPK1IL10RARB1CDK4TNFAIP6JUNIL6RNFKBIATOP1MDM2APPMMP1PCNAERBB2HMOX1CASP7ICAM1MCL1BIRC5IL2RACCNB1TYRIFNGIL4TOP2AGSTP1XIAPSLC2A4INSRRCD40LGPTGESNUF2ADCY2METAKR1B1KCNH2SCN5AMMP3F7ACHEGABRA1MAOBFOSEIF6PLAUEGFAHSA1ELK1PORODC1RAF1SOD1PRKCAHIF1ASTAT1RUNX1T1CDK1HSPA5ACACACYP3A4CYP1A2CAV1MYCF3GJA1CYP1A1IL1BCCL2SELEVCAM1PTGER3CXCL8PRKCBDUOX2NOS3HSPB1SULT1E1NR1I2CYP1B1PLATTHBDSERPINE1COL1A1ALOX5IL1AMPONCF1ABCG2HAS2NFE2L2NQO1PARP1AHRPSMD3COL3A1CXCL11CXCL2DCAF5NR1I3CHEK2CLDN4PPARAPPARDHSF1CXCL10CHUKSPP1RUNX2RASSF1E2F1E2F2ACP3CTSDIGFBP3IGF2IRF1ERBB3PON1DIO1PCOLCENPEPPSHK2RASA1GSTM1GSTM2PGRDRD1CHRM3CHRM1CHRM4ADRA1ACHRM2ADRA1BCHRNA2SLC6A4OPRM1MAP2SLC6A2MAPK8PPP3CAAKR1C3SLPIDGAT2MTTPAPOBCA2NR3C2ADH1CIGHG1ADRA2ASLC6A3LTA4HMAOACTRB1ADRB1NR3C1CHRM5ADRA2COPRD1ADRA1D
Genes (199): CAMKMT, PARP1, DRD1, TOP2A, PTGS2, NR3C1, RB1, APOB, HK2, F3, ESR1, AR, IRF1, BCL2, CHEK2, HSP90AB1, SLC2A4, RAF1, CTRB1, CYP1B1, NOS2, IGF2, CHRNA2, AKR1C3, IL2RA, INSRR, CCNA2, CDK1, CXCL2, XIAP, IL1B, NCOA1, PPP3CA, RUNX1T1, CASP9, MTTP, PTGS1, RASA1, NOS3, NFE2L2, FASN, NR1I3, RELA, E2F1, STAT1, MCL1, VEGFA, AHSA1, ACACA, THBD, CHRM1, TP53, GSTP1, DCAF5, ACP3, CCND1, ADRA1A, MDM2, CHRM5, EGF, GSTM1, DGAT2, COL3A1, ABCG2, EIF6, CASP7, BAX, HSPB1, ODC1, PPARG, CD40LG, SLC6A4, CASP8, GSK3B, ADRB2, CHRM3, CLDN4, CASP3, OPRD1, RXRA, PCOLCE, CHRM2, DIO1, HAS2, CAV1, ICAM1, PPARD, HSPA5, SCN5A, AKR1B1, HMOX1, NCOA2, HSF1, POR, PRKCB, CXCL10, APP, VCAM1, CYP3A4, PRSS1, DPP4, DUOX2, CA2, TNFAIP6, ADRA2C, CTSD, CHRM4, PON1, TOP1, MAOB, CHEK1, MMP9, PSMD3, MAOA, IFNG, SLC6A2, BIRC5, FASLG, LTA4H, NUF2, MAPK8, ADCY2, CYP19A1, OPRM1, MAPK1, ADRA1B, PGR, NR1I2, EGFR, ELK1, SLPI, ACHE, PCNA, PRKCA, IGFBP3, ERBB2, FOS, SPP1, GSTM2, CXCL11, SERPINE1, RUNX2, NCF1, IL10RA, NQO1, PLAT, IL1A, DPEP1, PTGER3, PLAU, MMP1, ADRA1D, MMP2, MMP3, RASSF1, E2F2, MAP2, JUN, CHUK, PTGES, ESR2, SLC6A3, SULT1E1, HIF1A, CDKN1A, ERBB3, GJA1, AKT1, MET, MYC, PPARA, NFKBIA, ALOX5, GABRA1, CYP1A2, F7, IKBKB, CXCL8, IL6R, TYR, NPEPPS, COL1A1, CDK4, KCNH2, CCNB1, MAPK14, ADH1C, AHR, BCL2L1, ADRA2A, CCL2, MPO, CYP1A1, ADRB1, SELE, CDK2, IL4, SOD1, NR3C2
